Paper: PMC12432358
Gene lists read by software from the paper's tables and supplementary files (Rummagene). Names were converted to human gene symbols, whatever the organism studied; row order is not kept.

Column: mmc3.xlsx-B_Pubmed_search_65_genes-Unnamed_1; mmc3.xlsx-C_GWAS_association_65_genes-Unnamed_1
Genes (61): MEIS1 LMF1 HDAC4 P2RY13 WTIP ANKRD22 TMEM51 PPFIA1 ARPC1A SLFNL1 SOX2 TMEM179 GLYCTK HIPK3 CEACAM3 PARP11 KSR2 ARPC1B NYAP2 TBC1D30 PRSS3 RPL14 TIAM1 MCF2L MVP SEMA6B GATA5 SPARCL1 CXXC5 WDR82 CT45A6 GFRA1 FBXO24 HSD17B12 AFF3 ARID3A SYNDIG1L EIF4G1 TBC1D16 MED12L PPP2R5A SSBP1 OR14J1 CCDC124 ADGRA3 TRPS1 MYBPHL RUFY4 SAGE1 ZNF718 MAP7D3 GTPBP1 IST1 GAD1 IRS2 KLHL29 CEP104 TRAPPC9 TAGAP KRABD1 NXT1

Column: mmc5.xlsx-A_Aortic_healthy_vs_plaque-Unnamed_1
Genes (51): TBC1D16 UNC13D H4C13 SYNDIG1L TMEM51 OSR1 SLC22A5 GJA3 SLC9C2 SEMA6B UAP1L1 RIMS1 F12 DMRTA2 ZNF718 VENTX WTIP IFT54 MEIS1 MYBPHL TEX2 MPO CEP104 TNF DDX5 GAD1 TUBA1A ZNF423 HS3ST4 AGPAT4 ELL ARPC1A CIMIP1 CDC42EP4 IRS2 ARID3A CXXC5 GATA5 MICAL2 SOX2 SUN1 PDZD2 PACS2 RUFY4 VSTM5 LAT2 PDE6B NXT1 TRAPPC9 TRIM62 PRDM16
